Gene lists read by software from the paper's tables and supplementary files (Rummagene). Names were converted to human gene symbols, whatever the organism studied; row order is not kept.

Genes (6): CPE SNX9 UACA SEMA3C PMP22 GAPDH
Column: v1.xml-Table_1-Gene

Paper: PMC13741292
